Gene lists read by software from the paper's tables and supplementary files (Rummagene). Names were converted to human gene symbols, whatever the organism studied; row order is not kept.

Genes (10): CD4 CLEC4F CRP CSK DAP FGD1 GTF3A IKBKG SMARCA1 SP1
Column: v1.xml-Table_2-compd

Paper: PMC5465426
